Paper: PMC7794448
Source: Rummagene, which extracts columns of genes from supplementary tables. Genes are given as human symbols even where the study used another organism, and not in the table's order.

Column: 41389_2020_295_MOESM2_ESM.docx-5-IP_IgG
Caption: the Ninth People’s Hospital Affiliated to Shanghai Jiao Tong University School of Medicine between 20**1**  Supplementary Table1-6
Genes (11): HSPA6, NAV2, DCBLD1, TUBA1A, HSPA8, CCT3, HSP90AB1, CNBP, TUBB, CCT8, HSPA9

Column: 41389_2020_295_MOESM2_ESM.docx-5-IP_ALDH1A3
Caption: the Ninth People’s Hospital Affiliated to Shanghai Jiao Tong University School of Medicine between 20**1**  Supplementary Table1-6
Genes (28): TUBB6, HSPA8, TRIM21, HSPA5, HSPD1, HSPA9, RPL4, TCP1, HSP90AA1, HSPA1A, PPIA, ACTB, TUBB4B, ALDOA, TUBB, LMNA, ANXA2, PKM, CCT5, ALDH1A3, TUBA4A, ENO1, TUBA1B, CCT8, CNBP, HSP90AB1, TUBA1A, CCT4
